Paper: PMC10717992
Source: Rummagene, which extracts columns of genes from supplementary tables. Genes are given as human symbols even where the study used another organism, and not in the table's order.

Column: 12864_2023_9765_MOESM5_ESM.xlsx-Sheet1-Unnamed_2
Caption: cells. Clusters 1, 2, and 10 were classified as T cells. Clusters 3 and **5**  Additional file 5. Table S5. The new marker genes of each cell type
Genes (7): CPS1, DACH1, DOCK10, EBF1, LDB2, MGP, PSD3

Column: 12864_2023_9765_MOESM4_ESM.xlsx-Sheet1-Unnamed_2
Caption: were classified as T cells. Clusters 3 and 5 were classified as hepatocytes. Cluster **4**  Additional file 4. Table S4. The marker genes of each cell type
Genes (7): ADGRF5, BCL11A, CD163, CD8A, COL1A1, G6PC1, PKHD1

Column: 12864_2023_9765_MOESM4_ESM.xlsx-Sheet1-Unnamed_4
Caption: were classified as T cells. Clusters 3 and 5 were classified as hepatocytes. Cluster **4**  Additional file 4. Table S4. The marker genes of each cell type
Genes (7): ADAMTS2, CD79B, DNASE1L3, IL7R, MSR1, PCK1, SPP1

Column: 12864_2023_Article_9765.nxml--Marker_gene
Caption: expression levels of each marker gene in each cell type are shown in Table **2**  The expression levels of each marker gene in each cell typeADGRF5KDRCD8AG6PC1CD163COL1A1BCL11APKHD1
Genes (8): ADGRF5, BCL11A, CD163, CD8A, COL1A1, G6PC1, KDR, PKHD1

Column: 12864_2023_9765_MOESM3_ESM.xlsx-Sheet1-Unnamed_1
Caption: DHL were higher than that in the DHBL, while Cell number of clusters 1, **3**  Additional file 3. Table S3. The top five expression genes from each cluster
Genes (13): ALB, CBLB, EXT1, HBB, IMMP2L, LIFR, MECOM, MGP, NRXN1, PTPRC, REV1, SLC4A4, SLC8A1

Column: 12864_2023_9765_MOESM3_ESM.xlsx-Sheet1-Unnamed_2
Caption: DHL were higher than that in the DHBL, while Cell number of clusters 1, **3**  Additional file 3. Table S3. The top five expression genes from each cluster
Genes (12): ARHGAP24, CALCRL, CD163, CTNNA3, DACH1, FGB, FHL2, HMCN1, LDB2, MBNL1, NCALD, SYTL3

Column: 12864_2023_9765_MOESM3_ESM.xlsx-Sheet1-Unnamed_3
Caption: DHL were higher than that in the DHBL, while Cell number of clusters 1, **3**  Additional file 3. Table S3. The top five expression genes from each cluster
Genes (13): C7, EBF1, FBXL7, FGG, MAML2, MT-CO2, MT-CO3, PRKCB, PSD3, PTPRB, PTPRM, RABGAP1L, TMEFF2

Column: 12864_2023_9765_MOESM3_ESM.xlsx-Sheet1-Unnamed_4
Caption: DHL were higher than that in the DHBL, while Cell number of clusters 1, **3**  Additional file 3. Table S3. The top five expression genes from each cluster
Genes (13): APOE, ARHGAP15, ARL15, CPS1, DOCK10, GLIS3, LRMDA, MAGI2, MT-CO1, PBX1, PDE3B, PDE7B, RALGPS2

Column: 12864_2023_9765_MOESM3_ESM.xlsx-Sheet1-Unnamed_5
Caption: DHL were higher than that in the DHBL, while Cell number of clusters 1, **3**  Additional file 3. Table S3. The top five expression genes from each cluster
Genes (12): B2M, FYN, HDAC9, MEIS2, MT1A, PDE4D, PRKG1, RBMS3, SKAP1, SOX5, ZBTB20, ZEB2
